Source: Rummagene, which extracts columns of genes from supplementary tables. Genes are given as human symbols even where the study used another organism, and not in the table's order.

Genes (35): CUZD1, GPR155, NME1, MROH2A, NUDT14, GNG4, IQCN, LRRIQ1, KLC3, OAS2, STEAP3, TECTA, LENEP, ECT2, PTGFRN, ETS1, DNAH17, MYO1B, BORA, IL4I1, KCNJ1, SQSTM1, TFPT, PKP4, GPRC5C, FXYD5, TAGLN, SMIM8, CIT, COX16, IL36RN, TMEM87A, MB21D2, ALPP, INF2
Column: 10120_2023_1395_MOESM6_ESM.pdf-90-ENSG00000101680; 10120_2023_1395_MOESM6_ESM.pdf-90-LAMA1
Caption: Supplementary file6 (PDF 1120 KB)

Genes (37): DBN1, ARL13B, AKAP5, RSPRY1, SFXN3, MCUB, SUCLG1, MT1X, RIOX2, SIAH1, TKFC, FLOT2, BCL2L15, SPOCK1, SMARCD1, BRD7, DNAJA4, COASY, EVA1A, PPP3CA, ERV3-1, P2RY2, HNRNPH1, CIAPIN1, HYDIN, VKORC1, ASNS, MRPL19, CCDC142, VSIR, GPR75, STEAP2, FBXO8, PSAP, NR2F2, ARHGAP9, STK26
Column: 10120_2023_1395_MOESM6_ESM.pdf-92-ENSG00000140961; 10120_2023_1395_MOESM6_ESM.pdf-92-OSGIN1
Caption: Supplementary file6 (PDF 1120 KB)

Genes (37): TRIM39, DDHD2, SLC29A4, PANX2, CCNF, CARD11, CCDC9B, RASGEF1A, ITIH5, PGBD4, NUDT19, CYP19A1, PRKAA1, ZNF445, AREG, HBE1, PGM5, TMEM80, CHLSN, AP1S3, ZNF143, H2BC4, RAE1, CAPN3, TIMM9, CDK1, FBXW10B, SLC5A12, CBX3, MYCBP, KDM7A, GLI3, SMIM30, CENPK, MRPL23, TSPAN4, TEKT3
Column: 10120_2023_1395_MOESM6_ESM.pdf-94-ENSG00000118785; 10120_2023_1395_MOESM6_ESM.pdf-94-SPP1
Caption: Supplementary file6 (PDF 1120 KB)

Genes (34): MRPS6, CLHC1, SLC26A1, TMPRSS12, PDE7A, CX3CR1, ZDHHC20, MROH6, YPEL3, LCMT1, ADGB, PCDHA12, RBM11, OAZ3, GABRR2, CYP4F11, KMT5A, GGT1, CACNA1I, MPP3, GYG2, PDGFA, MMACHC, DLG4, FRMD4B, EFCAB8, SOCS6, SEL1L3, RGPD2, IFITM3, SERPINB8, SPTLC3, KDM1A, DIAPH3
Column: 10120_2023_1395_MOESM6_ESM.pdf-96-ENSG00000214212; 10120_2023_1395_MOESM6_ESM.pdf-96-C19orf38
Caption: Supplementary file6 (PDF 1120 KB)

Genes (35): CRPPA, PNPLA7, SAG, MARCHF7, MS4A15, IFITM1, SMS, DAB2IP, PARD3B, MCC, CATSPERG, TCHP, RSPH10B2, HIPK2, KCTD6, SDK1, RELA, TBC1D8, MEX3C, ZGLP1, DAPK1, ARHGEF4, H3C15, KCTD17, PTMA, LTBP1, SMCR8, KIF26B, PTGR1, RASGRP3, PGGHG, NEMP2, RSPH10B, APOBEC3G, PSTK
Column: 10120_2023_1395_MOESM6_ESM.pdf-98-ENSG00000218226; 10120_2023_1395_MOESM6_ESM.pdf-98-TATDN2P2
Caption: Supplementary file6 (PDF 1120 KB)

Genes (23): ZC3H6, IGF2, SMIM19, DRC10, UBE2E3, ADAM22, ZNF250, EXO5, JPT1, FAM156B, ZC3H12D, PSTPIP2, DPY19L4, WDR81, SS18, SLC23A3, ADGRA2, IL1R1, SAPCD2, IFRD2, C1D, CBFB, SMIM13
Column: 10120_2023_1395_MOESM6_ESM.pdf-100-ENSG00000082153; 10120_2023_1395_MOESM6_ESM.pdf-100-BZW1
Caption: Supplementary file6 (PDF 1120 KB)

Genes (22): KIAA0040, AFAP1, LOC730098, CC2D2A, ZNF716, SLC2A1, DNAH1, ADM5, LAMA2, AK9, ZNF892, NTF3, NANOS1, SCAMP5, CYB561D2, ARRB1, ARHGEF38, CMSS1, PBX1, TOP2A, CDK6, ZSCAN26
Column: 10120_2023_1395_MOESM6_ESM.pdf-102-ENSG00000227145
Caption: Supplementary file6 (PDF 1120 KB)

Genes (20): SLC2A1, DNAH1, CMSS1, SCAMP5, ARHGEF38, CC2D2A, ARRB1, ZNF716, PBX1, LAMA2, KIAA0040, ADM5, NTF3, CDK6, TOP2A, AK9, ZSCAN26, CYB561D2, AFAP1, NANOS1
Column: 10120_2023_1395_MOESM6_ESM.pdf-102-IL21-AS1
Caption: Supplementary file6 (PDF 1120 KB)

Genes (20): TICAM2, ZNF799, CNEP1R1, DOCK4, RUBCNL, LOC124904411, EZH1, WNK2, LTB, ALKBH8, YY2, PAX8, SESTD1, ABHD4, TMEM225B, KBTBD4, PHLDB2, PLEKHA5, EEF2KMT, HRH1
Column: 10120_2023_1395_MOESM6_ESM.pdf-104-ENSG00000233435
Caption: Supplementary file6 (PDF 1120 KB)

Genes (19): ZNF799, ALKBH8, TICAM2, LTB, DOCK4, RUBCNL, HRH1, PLEKHA5, WNK2, SESTD1, YY2, KBTBD4, ABHD4, PHLDB2, TMEM225B, CNEP1R1, EEF2KMT, EZH1, PAX8
Column: 10120_2023_1395_MOESM6_ESM.pdf-104-AGGF1P2
Caption: Supplementary file6 (PDF 1120 KB)

Genes (21): ZNF619, PET117, IKZF2, C1GALT1, C4B, PLPP2, HLA-DQB1, HCAR1, MLX, ZFTA, TMEM107, ERN1, TBC1D26, CCDC88A, ZNF778, UBTF, TC2N, IGFL1, PLEKHF1, TIA1, AMOTL1
Column: 10120_2023_1395_MOESM6_ESM.pdf-106-ENSG00000122591; 10120_2023_1395_MOESM6_ESM.pdf-106-FAM126A
Caption: Supplementary file6 (PDF 1120 KB)

Genes (22): DIXDC1, PAQR8, ULK3, DNAJB14, NLE1, GPR137, RPEL1, PAM, MXD3, MYEOV, MTMR11, GNA13, IL11RA, CPAMD8, GPSM1, CKMT1B, SLC48A1, FGFR3, DENND4A, ZNF839, TMA7, C12orf75
Column: 10120_2023_1395_MOESM6_ESM.pdf-108-ENSG00000226874; 10120_2023_1395_MOESM6_ESM.pdf-108-TRPC6P10
Caption: Supplementary file6 (PDF 1120 KB)

Genes (27): NAPRT, GOLGA8N, PROM1, MTMR1, ADAM8, PRRT4, LSM5, FAM133B, FGF12, EIF4E, DYNC1I1, WEE1, SCHIP1, CHD9, MXRA7, TMEM150C, TNF, DNAJB12, ERVH48-1, B3GNT9, SPATA31H1, C2CD5, EOMES, TOM1, CSAD, CMYA5, TECPR1
Column: 10120_2023_1395_MOESM6_ESM.pdf-110-ENSG00000272508; 10120_2023_1395_MOESM6_ESM.pdf-110--
Caption: Supplementary file6 (PDF 1120 KB)

Genes (25): TMSB4X, GTF2IRD2, TRA2B, CCN1, KIF5A, GAS2, CTU2, PPP1R3E, FASTKD1, TMED7, DEPDC1, NAALADL2, TMEM132A, ZBTB10, ELAPOR2, PAPSS2, GTSE1, SERPINF2, SLC4A8, ZNF727, TAMM41, RELL1, MEN1, NEURL3, GOLGA3
Column: 10120_2023_1395_MOESM6_ESM.pdf-112-ENSG00000232187; 10120_2023_1395_MOESM6_ESM.pdf-112-FTH1P7
Caption: Supplementary file6 (PDF 1120 KB)

Genes (24): GPRASP2, MGAM2, SLC7A2, FSBP, PTPRG, FXN, NSUN4, ONECUT2, NECTIN3, ARMCX5, SLC15A2, KLHL29, CDH24, ST6GALNAC5, TRPC1, NUDT5, TMEM120A, RXRA, C10orf88, ST3GAL6, MGAM, CHCHD10, DPPA2, RHNO1
Column: 10120_2023_1395_MOESM6_ESM.pdf-116-ENSG00000117410; 10120_2023_1395_MOESM6_ESM.pdf-116-ATP6V0B
Caption: Supplementary file6 (PDF 1120 KB)

Genes (17): ABL2, RGL2, SLCO6A1, CLDN12, SPCS3, LUC7L3, ARL15, TIGD5, PDK2, PCDHA1, TNFAIP8, SORCS2, TUSC3, CDC42SE2, PDGFC, CEBPA, LIMCH1
Column: 10120_2023_1395_MOESM6_ESM.pdf-118-RPL7AP27
Caption: Supplementary file6 (PDF 1120 KB)

Genes (25): ATPSCKMT, ELOVL7, LARP1, FRAS1, FBXO32, CIBAR1, CEP57L1, MCTP1, MARCHF1, FAM47E-STBD1, ZCCHC10, DTWD2, SNTB1, TLR6, KCTD16, DOK3, SH3TC2, CCSER1, MACROH2A1, NME2, DAPP1, ETFDH, HSD17B4, GSTCD, ZDHHC11B
Column: 10120_2023_1395_MOESM6_ESM.pdf-120-ENSG00000250130; 10120_2023_1395_MOESM6_ESM.pdf-120-GAPDHP43
Caption: Supplementary file6 (PDF 1120 KB)

Genes (23): SELENOS, ELOC, CLDN23, PIK3R1, TMEM41B, AMPD2, IL32, FBXO41, ZNF454, SLC25A30, SYT12, TCEA1, ST3GAL1, PKD1L2, GRIK4, GUCY1A2, SAA2-SAA4, MAML2, EIF5AL1, TSNARE1, EID3, EPHX2, SAAL1
Column: 10120_2023_1395_MOESM6_ESM.pdf-122-ENSG00000076554; 10120_2023_1395_MOESM6_ESM.pdf-122-TPD52
Caption: Supplementary file6 (PDF 1120 KB)

Genes (25): ARMH1, NIN, EIF1AD, FGD4, RAB15, CDON, FAM227A, FAM89B, NEDD8-MDP1, CASP1, LTB4R2, BCLAF1, CCDC90B, AP5B1, PCDHA9, RIMKLB, PTER, FZD4, TAS2R43, ZBTB7B, MANSC1, CCS, MEX3A, SIPA1, SLC35A3
Column: 10120_2023_1395_MOESM6_ESM.pdf-124-ENSG00000254402; 10120_2023_1395_MOESM6_ESM.pdf-124-LRRC24
Caption: Supplementary file6 (PDF 1120 KB)

Genes (23): AVIL, CHD4, H2BC8, RAB19, PCYT2, RHOT1, MRPL42, CDCA3, C12orf56, TRIL, TMEM52B, TK2, DNAJC22, LSM14A, CMKLR1, PIK3C2G, PTK6, SLC1A5, ME3, TOMT, TIAM1, AP4S1, H4C16
Column: 10120_2023_1395_MOESM6_ESM.pdf-126-ENSG00000188191
Caption: Supplementary file6 (PDF 1120 KB)

Genes (22): TMEM52B, RHOT1, LSM14A, PCYT2, TIAM1, CHD4, SLC1A5, AVIL, CMKLR1, RAB19, CDCA3, MRPL42, PTK6, DNAJC22, TK2, TRIL, AP4S1, TOMT, C12orf56, H2BC8, ME3, PIK3C2G
Column: 10120_2023_1395_MOESM6_ESM.pdf-126-PRKAR1B
Caption: Supplementary file6 (PDF 1120 KB)

Genes (22): ZNF606, KRT4, DPF3, ALDH6A1, ZFYVE1, TMPO, MC1R, CEP290, TTC6, EML5, PIF1, MEIS3, FICD, MAN2A2, CEP128, NME1-NME2, RASGRF1, DHRS7, NDRG2, MAP1LC3B2, SOCS2, VTI1B
Column: 10120_2023_1395_MOESM6_ESM.pdf-128-ENSG00000110876; 10120_2023_1395_MOESM6_ESM.pdf-128-SELPLG
Caption: Supplementary file6 (PDF 1120 KB)

Genes (13): TAF1C, ADGRG1, GPR176, SCX, GOLGA8H, GOLGA8Q, ATF7IP2, SPINT1, GOLGA8M, TENT4B, DEF8, XKR7, OGFOD1
Column: 10120_2023_1395_MOESM6_ESM.pdf-130-DNM1P38
Caption: Supplementary file6 (PDF 1120 KB)

Genes (11): ATPAF1, TMEM95, TRPV3, CMTM3, HAS3, PIMREG, NLRP1, SLC6A2, ZFP1, IFT38, EME2
Column: 10120_2023_1395_MOESM6_ESM.pdf-132--
Caption: Supplementary file6 (PDF 1120 KB)

Genes (17): TNFRSF11A, HSD17B1, STX10, ANXA8, H4C14, PTPRM, SARM1, TMEM98, RNF213, GASK1B, GJA5, CAPS, MAP2K6, ZSWIM4, TNNT1, ANP32E, ZNF221
Column: 10120_2023_1395_MOESM6_ESM.pdf-134-C17orf75
Caption: Supplementary file6 (PDF 1120 KB)

Genes (14): SPC24, ZIK1, PNPLA6, PLEKHH3, STAT5A, CCDC68, MCM3, CENPS-CORT, MAGIX, JOSD2, ZNF114, NTF4, ZNF358, PLA2G4C
Column: 10120_2023_1395_MOESM6_ESM.pdf-136-LINC00674
Caption: Supplementary file6 (PDF 1120 KB)

Genes (13): BRD3OS, MKKS, COPS9, ADAM21, TIGD2, PRXL2A, ZSWIM8, FXYD3, SH3D19, NFKBID, USP6NL, H2AC19, ACYP2
Column: 10120_2023_1395_MOESM6_ESM.pdf-138--
Caption: Supplementary file6 (PDF 1120 KB)

Genes (20): F8A1, ARMC9, TNFAIP3, ACSF3, H3C8, RSRC1, CYP1B1, PCDHB16, H2BC6, CYP4F8, USH1G, H2AC16, MTLN, POLD2, KCNJ6, H4C4, IFI27, NEK3, SYTL3, HSH2D
Column: 10120_2023_1395_MOESM6_ESM.pdf-140-ENSG00000256628; 10120_2023_1395_MOESM6_ESM.pdf-140-ZBTB11-AS1
Caption: Supplementary file6 (PDF 1120 KB)

Genes (21): H4C5, SEZ6L2, STON2, PDZD7, H2AC4, SSBP2, SEC14L2, FAM25C, ANXA8L1, SYTL1, FCGBP, MAGT1, SAMD11, EPPK1, PLEKHA2, H2BC17, CAMK1D, H4C13, HNRNPA2B1, H4C9, NFKBIE
Column: 10120_2023_1395_MOESM6_ESM.pdf-142-ENSG00000277437; 10120_2023_1395_MOESM6_ESM.pdf-142--
Caption: Supplementary file6 (PDF 1120 KB)

Genes (12): SCARF2, ZNF658, FAM156A, H2BC14, SPTSSB, CDKL5, ADRA2B, EXOC5, SCAMP1, WASHC2C, SYNJ2BP-COX16, CYP3A7-CYP3A51P
Column: 10120_2023_1395_MOESM6_ESM.pdf-144-MIR6853
Caption: Supplementary file6 (PDF 1120 KB)

Genes (22): FBF1, ZNF883, CEP78, BCL11A, RTTN, MSANTD7, ZNF654, TLR5, OR2J2, IQCJ-SCHIP1, CCDC187, TMPRSS3, SCART1, ATG9B, SLC26A4, OR2J3, PRICKLE2, ESRRB, AK1, CLN3, OR2A7, OR2J1
Column: 10120_2023_1395_MOESM6_ESM.pdf-148-ENSG00000283676
Caption: Supplementary file6 (PDF 1120 KB)

Genes (21): OR2J2, CLN3, RTTN, ZNF654, CEP78, OR2A7, CCDC187, OR2J1, TLR5, TMPRSS3, OR2J3, SLC26A4, FBF1, ATG9B, ZNF883, PRICKLE2, IQCJ-SCHIP1, SCART1, AK1, BCL11A, ESRRB
Column: 10120_2023_1395_MOESM6_ESM.pdf-148-MIR5087
Caption: Supplementary file6 (PDF 1120 KB)

Genes (25): HOXA13, ISG15, SERAC1, AP5Z1, ENOSF1, AGK, FOXC1, THRB, CTSA, CPOX, C2CD2L, ABCC2, SGCE, RPS26, CHRNE, RPGRIP1L, RAB12, ITPR1, GJB6, ENPP1, TSEN15, RDX, OOSP4A, OOSP1, COL17A1
Column: 10120_2023_1395_MOESM6_ESM.pdf-150-ENSG00000070182
Caption: Supplementary file6 (PDF 1120 KB)

Genes (26): ENPP1, OOSP1, C2CD2L, RPGRIP1L, CPOX, HOXA13, FOXC1, THRB, ISG15, CTSA, TSEN15, ITPR1, TBCEL-TECTA, OOSP4A, ABCC2, COL17A1, RPS26, AP5Z1, RAB12, RDX, AGK, GJB6, SERAC1, ENOSF1, CHRNE, SGCE
Column: 10120_2023_1395_MOESM6_ESM.pdf-150-SPTB
Caption: Supplementary file6 (PDF 1120 KB)

Genes (14): POLR3G, CSRNP3, MKKS, COBLL1, CYP3A4, ZNF691, DNALI1, LYNX1, GCNT4, UHRF1, ARMCX5-GPRASP2, KIAA0586, FAM219A, SLC6A4
Column: 10120_2023_1395_MOESM6_ESM.pdf-152-GNAI1
Caption: Supplementary file6 (PDF 1120 KB)

Genes (33): TRIM9, SYNE3, SLC8B1, NHS, PPP1R1C, CEP63, TRIML2, CHRM3, TCAF2, AHRR, GGACT, USP40, KALRN, PGBD1, SIGLEC5, ADGRL3, CASS4, ZNF738, ZNF320, UMAD1, ITGA6, USP49, CLEC18B, SYT16, PRELID2, ANKRD28, OSTN, GOLGA8B, SLCO1A2, SLC6A12, MINDY1, RHBDF2, ZNF165
Column: 10120_2023_1395_MOESM6_ESM.pdf-158-ENSG00000288612; 10120_2023_1395_MOESM6_ESM.pdf-158--
Caption: Supplementary file6 (PDF 1120 KB)

Genes (12): SGMS2, RBM41, HDAC9, SULF2, TTLL3, RASSF8, BCAS1, SMIM38, H2AC25, KAT14, ARHGAP11A-SCG5, SPRED3
Column: 10120_2023_1395_MOESM6_ESM.pdf-160-JAKMIP3
Caption: Supplementary file6 (PDF 1120 KB)

Genes (10): TBC1D1, CAPS2, CATSPERQ, NPIPB6, MYH15, UNC79, PDE4DIP, H2BC26, TRERF1, ARHGAP11B
Column: 10120_2023_1395_MOESM6_ESM.pdf-162--
Caption: Supplementary file6 (PDF 1120 KB)

Genes (36): ECH1, CORO1A, PLLP, ICAM5, CYP3A5, TRIB2, CTSZ, SLC5A5, SLCO4A1, CRY1, CFAP263, PCDHB2, APEX1, EPS8L1, CADM4, PNN, FIS1, SERPINE1, FCGRT, CLIP2, PIK3IP1, SLC25A43, ABHD11, CD74, VPS18, RARRES2, TG, DBP, GLCCI1, EEF1A2, RAB3D, OAS1, GNPTG, CHPF2, RELT, BCL7B
Column: 10120_2023_1395_MOESM8_ESM.pdf-0-Gene_stable_ID; 10120_2023_1395_MOESM8_ESM.pdf-1-Gene_name
Caption: Supplementary file8 (PDF 397 KB)

Genes (39): GNB3, TNFSF9, DDX5, BHLHE41, PCDHB8, EIF2AK2, OAS3, FAAH, TNFSF10, TNNC1, NR1D1, PCDH12, SLC68A1, RASL11A, WNT6, PYCARD, ENO2, PMFBP1, CD82, DUSP4, SLC15A3, ULBP1, DYNLL1, SH3TC1, C3, MT2A, TP53I3, SELL, EGR1, BMP4, ACVR1C, MSX2, CHPF, CAT, RTN2, CREBL2, PCDHB14, PRKD3, BBS2
Column: 10120_2023_1395_MOESM8_ESM.pdf-2-ENSG00000107959; 10120_2023_1395_MOESM8_ESM.pdf-3-PITRM1
Caption: Supplementary file8 (PDF 397 KB)

Genes (39): HLA-F, CMPK2, THBS1, KATNBL1, SYT1, GADD45G, C6orf15, RPS16, TMOD2, RNF144B, TRAF5, ERAL1, KRT5, EDAR, MNS1, PTPRE, SP110, SAA2, MNX1, LOXL4, PI15, NT5E, SLC6A8, APOE, LIPG, DHRS2, CERS4, CARD6, GDF15, MATN2, OASL, TYMP, SPINK5, VGF, WNT10A, DDB2, TTC5, CORO7, TNFRSF19
Column: 10120_2023_1395_MOESM8_ESM.pdf-4-ENSG00000127720; 10120_2023_1395_MOESM8_ESM.pdf-5-METTL25
Caption: Supplementary file8 (PDF 397 KB)

Genes (39): KCNK6, EHD2, ARHGAP31, ASTE1, PLAAT1, C2orf42, CRISPLD1, WDR37, DHTKD1, LMF1, HERC5, PHRF1, INPP4B, PHYH, HERC6, PRKCQ, GSDMD, SLC12A7, RBL2, ZDHHC2, CEP70, PRKX, IFT46, CDH1, NECTIN1, RAB27B, MED15, CRISPLD2, CHTF18, USP13, EVC, UPK1B, SACK1E, STRN4, SRD5A3, GPAT3, NEO1, STC2, KIF3C
Column: 10120_2023_1395_MOESM8_ESM.pdf-6-ENSG00000129595; 10120_2023_1395_MOESM8_ESM.pdf-7-EPB41L4A
Caption: Supplementary file8 (PDF 397 KB)

Genes (39): NKD1, CDC123, TEX261, TAPBPL, GALM, RCN3, SEMA3C, MINDY3, PECR, SLC20A1, ADAMTSL4, MARCHF4, SECTM1, PRSS23, PRSS36, B4GALNT3, TMEM45B, IGFBP4, BLVRA, MTFP1, BUD23, TMEM86A, SYBU, SCYL1, EPS8, PMM2, TRPV5, TRIM7, DCP1B, HMCN1, R3HCC1, LAMP3, ABCA12, HEXA, SEC24D, ENDOD1, RAB20, PHLDA1, EIF2D
Column: 10120_2023_1395_MOESM8_ESM.pdf-8-ENSG00000079215; 10120_2023_1395_MOESM8_ESM.pdf-9-SLC1A3
Caption: Supplementary file8 (PDF 397 KB)

Genes (39): FDXR, PRSS12, ITGA1, H2AC1, PLEKHH2, SPTSSA, HK2, DTX3L, PLA2G4D, S100P, SEC61A2, ALDH1A1, STOX1, AQP3, ZNF613, IFI16, SETD9, FZD7, GNPDA2, MGAT5, TMEM200A, CCDC148, HSPB8, IL17RD, SPON2, PHLDB3, NOL6, SHH, SPINDOC, VSNL1, ABCC3, PIWIL4, ZNF22, MYO5B, ZFP36L2, WASHC2A, P3H3, BTG2, OTOP1
Column: 10120_2023_1395_MOESM8_ESM.pdf-10-ENSG00000151883; 10120_2023_1395_MOESM8_ESM.pdf-11-PARP8
Caption: Supplementary file8 (PDF 397 KB)

Genes (38): INSR, ZNRD2, S1PR1, A2ML1, CERS6, CALB2, NYAP1, KREMEN2, VEGFB, NUDT21, DDIT4, PARM1, CXCL8, VASN, TSPAN5, COL6A2, AFG2B, ABCA3, RAG1, FUT3, ELOVL6, TSC22D4, FN3K, FGGY, DNAJC18, LRG1, EGFL7, LAMB2, HOXC10, CDKL2, MINAR1, MAP2K1, MLLT10, TMEM208, CST1, ZNF668, ZNF319, CYP2W1
Column: 10120_2023_1395_MOESM8_ESM.pdf-12-ENSG00000166068; 10120_2023_1395_MOESM8_ESM.pdf-13-SPRED1
Caption: Supplementary file8 (PDF 397 KB)

Genes (38): HOXB9, RNF227, ELL3, NDRG1, POGLUT3, NRIP1, CD276, EIF4A2, RNF144A, ARHGAP45, CRTAP, PRX, WNT11, MAP4K4, NT5DC1, BACE1, CLCF1, KRT17, MMP14, POC1B, CLPTM1L, MEOX1, TTC39C, CST6, SLC25A20, CD34, CDK5R1, CPT1B, B3GNT3, PLXND1, FKBP10, PCDHB9, MACIR, FOSL1, ETV4, CARHSP1, LARP4B, ACO1
Column: 10120_2023_1395_MOESM8_ESM.pdf-14-ENSG00000175318; 10120_2023_1395_MOESM8_ESM.pdf-15-GRAMD2A
Caption: Supplementary file8 (PDF 397 KB)

Genes (38): NLRP3, MAPK11, MIF4GD, LYPD6, NR2F1, TEX19, FLNC, ADAP2, GLUL, ADRA2C, CSF1, KRT81, ITM2C, APOBEC3B, MX2, B4GALNT4, GAS6, OSBP2, FAM110C, STRADA, GRK1, RASA3, CPNE8, CIMAP1C, SPNS2, TMEM186, BEST3, ANKRD37, PPFIA3, CIMAP1B, TTC7B, PKM, UBALD2, SEPHS1, KRT6A, STING1, MROH1, PYCR1
Column: 10120_2023_1395_MOESM8_ESM.pdf-16-ENSG00000147202; 10120_2023_1395_MOESM8_ESM.pdf-17-DIAPH2
Caption: Supplementary file8 (PDF 397 KB)

Genes (38): PLAUR, SLPI, ASAP3, TTC33, SNX10, MAFF, IDH1, TESK1, PCDHB13, AP1S1, PLSCR1, TRIM14, PMEPA1, TAF3, C15orf62, ACER2, GALNT15, FBXL19, PTGES, KRTAP1-3, RHOBTB1, TAF9B, CYP3A7, CLDN4, NCCRP1, ZFAND4, ALDH3B1, INSIG1, SIGLEC1, QPCT, SH2B3, PLEC, PLCB1, FAM25A, WNT7B, KLHL25, MGAT3, SP100
Column: 10120_2023_1395_MOESM8_ESM.pdf-18-ENSG00000167754; 10120_2023_1395_MOESM8_ESM.pdf-19-KLK5
Caption: Supplementary file8 (PDF 397 KB)

Genes (38): ALDH5A1, PDE5A, SLC39A8, LAMB3, ARPIN, SPEF2, COL27A1, ACADVL, KRCC1, ADAM15, TNFRSF14, SUV39H2, ANK2, GMFB, ARHGEF1, ZNF649, MBP, C2CD4A, FRMD4A, NET1, CREB3, PLD1, IKZF3, ACBD7, POFUT2, BDNF, SEMA4F, SAA1, ATP2B4, UPF2, GPR160, CREB5, CAMKK1, ATP5F1C, ASB13, PPL, ADARB1, PLEKHB1
Column: 10120_2023_1395_MOESM8_ESM.pdf-20-ENSG00000148484; 10120_2023_1395_MOESM8_ESM.pdf-21-RSU1
Caption: Supplementary file8 (PDF 397 KB)

Genes (38): RAD52, TPGS1, FBH1, STAT1, SIRPA, MME, PDE3A, VCP, GAD1, COL6A1, NMB, EMP2, ARMCX6, KLK10, ATP2B2, ZDHHC14, ABHD14B, KCNK5, DCLK1, ZNF33B, HACD1, NRAP, TRPM6, RUSC2, EPHB4, GRIP1, MMP17, GLMP, GTPBP4, HLA-DRB1, FRA10AC1, XAF1, TRPV6, SDCBP2, ZNF485, IFI6, FAIM, C1orf116
Column: 10120_2023_1395_MOESM8_ESM.pdf-22-ENSG00000149257; 10120_2023_1395_MOESM8_ESM.pdf-23-SERPINH1
Caption: Supplementary file8 (PDF 397 KB)

Genes (36): SLC44A5, PSRC1, GPR137B, SMPDL3A, IRAK1BP1, S100A2, VTCN1, PTGS2, COL11A1, GNG12, S100A9, KPNA5, CHRNB2, IFI44, EEF1AKMT2, WNT2B, ATP1B1, MPP1, CNN3, DNAI4, SLC16A10, UST, SNAPIN, ABRACL, DSTYK, IFI44L, FLG, PRMT6, LYSMD1, EEIG2, TSPAN2, RRP12, S100A4, MAGEA3, S100A3, MYO6
Column: 10120_2023_1395_MOESM8_ESM.pdf-24-ENSG00000200913; 10120_2023_1395_MOESM8_ESM.pdf-25-SNORD46
Caption: Supplementary file8 (PDF 397 KB)

Genes (39): ZBTB8A, ABCB7, CHD6, RPP30, CYP2J2, NKAP, MIMS2, IFIT5, COL16A1, ANKRD1, PLTP, JPH2, FIBCD1, PLK3, RAB3B, IFIT2, ENTPD1, ADGRF1, FPGS, SYTL4, ADGRB2, IFIT3, VAV2, ZFP69, SNCG, PIM1, SERINC2, ERMAP, MYCL, SRPX2, SLC31A1, IFIT1, TCEAL1, ANKRD22, FAM78A, IFT54, TMEM198, UPRT, DHCR24
Column: 10120_2023_1395_MOESM8_ESM.pdf-26-ENSG00000102038; 10120_2023_1395_MOESM8_ESM.pdf-27-SMARCA1
Caption: Supplementary file8 (PDF 397 KB)

Genes (39): KLF12, RGP1, TRDMT1, SP5, TNFRSF9, SLC39A12, CUBN, IGFL2, ZKSCAN4, HLA-DMA, FAM120C, CSGALNACT2, TMEM236, HES2, TP53INP2, NMT2, CEP68, FOXD4L5, SMIM5, RPP38, NSUN6, KIAA1217, ZBTB12, SVEP1, ZNF239, CKAP4, ARL5B, SYK, BAMBI, KLF4, PALM2AKAP2, KCNAB2, FBLIM1, YIF1A, IGFL4, ABCA1, STAM, ATP11A, CAMK2N1
Column: 10120_2023_1395_MOESM8_ESM.pdf-28-ENSG00000169740; 10120_2023_1395_MOESM8_ESM.pdf-29-ZNF32
Caption: Supplementary file8 (PDF 397 KB)

Genes (38): IDI1, SRXN1, ZMYND11, ADAMTS20, PLCB4, STEAP4, HGSNAT, PRPF18, XDH, SACK1H, TRMT44, PFKP, CCDC112, SERPINB1, FAM9C, GABRA2, PLCXD1, ETFRF1, SERPINB5, MLLT3, KIN, PODXL, OPTN, UNKL, TFAP2A, TP73, MCM10, ONECUT3, RSAD2, RASSF2, GJB2, MSX1, RBM17, SLC5A3, HSPA14, SERPINB9, ANKRD16, GDI2
Column: 10120_2023_1395_MOESM8_ESM.pdf-30-ENSG00000152457; 10120_2023_1395_MOESM8_ESM.pdf-31-DCLRE1C
Caption: Supplementary file8 (PDF 397 KB)

Genes (36): CEMIP, LGALS9, CUZD1, PAQR5, SPP1, LBH, COCH, STEAP2, SNRPN, CALCRL, OSGIN1, DNAJA4, SLC5A12, SLC4A5, BCL2L15, ARMC2, BTC, IRF9, OAS2, SMIM8, CLDN3, PDXDC1, GLI3, RASGEF1A, IL4R, CYP19A1, STRA6, HBE1, BBOF1, DDX60, SEPTIN6, DBN1, KRT80, CARD11, GPM6A, SLC16A9
Column: 10120_2023_1395_MOESM8_ESM.pdf-32-ENSG00000136141; 10120_2023_1395_MOESM8_ESM.pdf-33-LRCH1
Caption: Supplementary file8 (PDF 397 KB)

Genes (35): LTBP1, KDM7A, APOBEC3G, NAV3, C19orf38, SEL1L3, ADGB, IFITM3, MUC16, ELFN2, CCDC40, MROH6, SPTLC3, AGAP3, CLHC1, PTGR1, CCDC9B, MCC, PRAME, CRPPA, PCDHGB7, DAPK1, PARP3, ITIH5, AKAP12, DQX1, TSPAN4, KIF26B, RASGRP3, ABCG1, MASP2, SERPINB8, ANTXR2, HIPK2, PEX39
Column: 10120_2023_1395_MOESM8_ESM.pdf-34-ENSG00000213965; 10120_2023_1395_MOESM8_ESM.pdf-35-NUDT19
Caption: Supplementary file8 (PDF 397 KB)

Genes (27): GFUS, LOC730098, TICAM2, PGAP6, NANOS1, ARHGEF38, IFI35, LAMA2, VPS35L, CC2D2A, ALKBH8, SMIM19, ALKBH2, PGGHG, TONSL, EIF4E3, LTB, NOTUM, ZSCAN26, PAX8, NHERF2, SIGLEC6, SEMA4D, ASRGL1, SAG, IFITM1, HOPX
Column: 10120_2023_1395_MOESM8_ESM.pdf-36-ENSG00000221869
Caption: Supplementary file8 (PDF 397 KB)

Genes (26): IFITM1, SAG, CC2D2A, ALKBH8, LAMA2, ARHGEF38, PGGHG, NANOS1, TONSL, ZSCAN26, ASRGL1, ALKBH2, VPS35L, PAX8, PGAP6, SMIM19, NHERF2, LTB, TICAM2, GFUS, SIGLEC6, NOTUM, HOPX, SEMA4D, EIF4E3, IFI35
Column: 10120_2023_1395_MOESM8_ESM.pdf-37-CEBPD
Caption: Supplementary file8 (PDF 397 KB)

Genes (26): TC2N, TNF, ZNF839, SPRY4, PLEKHF1, PNPT1, GOLGA3, ADAM8, ZNF619, PIK3R5, CCDC88A, ZFTA, CDKN1C, DENND4A, NBEAL2, FGF12, ZNF534, MXRA7, HLA-DQB1, CCN1, C2CD5, IGFL1, GPSM1, TMEM225B, NSUN5, CATSPERT
Column: 10120_2023_1395_MOESM8_ESM.pdf-38-ENSG00000225380; 10120_2023_1395_MOESM8_ESM.pdf-39-IGKV1OR9-2I
Caption: Supplementary file8 (PDF 397 KB)

Genes (25): XTBD1, KLF6, ARMCX3, MUC4, KLHL29, CACNA2D3, CLIC3, MARCHF8, GPR143, GTF2IRD2B, EVA1B, AGAP9, CEBPA, NAALADL2, NUDT5, RNF182, ZNF727, ORAI2, CDNF, ARL6, FILIP1L, TRPC1, TMEM64, BEND7, ARL15
Column: 10120_2023_1395_MOESM8_ESM.pdf-40-ENSG00000224738; 10120_2023_1395_MOESM8_ESM.pdf-41--
Caption: Supplementary file8 (PDF 397 KB)

Genes (28): EIF1AD, MAML3, TPD52L1, VIM, PCDHGB1, IL32, PTER, CIBAR1, LRRC24, ST3GAL1, VDR, SORCS2, CCSER1, PRR5L, EID3, GLB1L2, TK2, AGBL2, SELENOP, SAA2-SAA4, DAPP1, SLC25A30, SIPA1, AMPD2, KRT4, CPM, DTWD2, SNTB1
Column: 10120_2023_1395_MOESM8_ESM.pdf-42-ENSG00000129116; 10120_2023_1395_MOESM8_ESM.pdf-43-PALLD
Caption: Supplementary file8 (PDF 397 KB)

Genes (22): COPS9, LMTK3, UNK, IFI27, ZIK1, ANXA8, KCP, ZNF396, GASK1B, HOXA3, ARMC9, TNFRSF11A, KCNJ6, RCC1L, CYP1B1, PCSK6, USP6NL, PHLDB1, TEAD2, FXYD3, ZSWIM4, YIPF2
Column: 10120_2023_1395_MOESM8_ESM.pdf-46-ENSG00000266728; 10120_2023_1395_MOESM8_ESM.pdf-47--
Caption: Supplementary file8 (PDF 397 KB)

Genes (20): SCN8A, ZNF654, USH1G, CMKLR2, HNRNPA2B1, SEC14L2, ANXA8L1, PRSS56, EPPK1, DGKI, SEZ6L2, HSH2D, ARHGAP23, CSMD1, H4C9, CAMK1D, MRFAP1L2, PDZD7, CYP3A7-CYP3A51P, IFITM2
Column: 10120_2023_1395_MOESM8_ESM.pdf-48-ENSG00000273674
Caption: Supplementary file8 (PDF 397 KB)

Genes (19): H4C9, CSMD1, ZNF654, ARHGAP23, DGKI, SEZ6L2, SEC14L2, ANXA8L1, HNRNPA2B1, CMKLR2, USH1G, CYP3A7-CYP3A51P, PDZD7, CAMK1D, HSH2D, IFITM2, EPPK1, SCN8A, PRSS56
Column: 10120_2023_1395_MOESM8_ESM.pdf-49--
Caption: Supplementary file8 (PDF 397 KB)

Genes (25): MYO15B, ENOSF1, GCNT4, ABCC2, EFNB2, THRB, INAFM2, C1R, SLC52A2, TLR5, SPTB, ITPR1, CPOX, MYO1F, KSR1, SLC6A4, FOXP1, MSANTD7, MYD88, FAM219A, RIPOR2, ISG15, BCL11A, GNE, CYP3A4
Column: 10120_2023_1395_MOESM8_ESM.pdf-50-ENSG00000283441
Caption: Supplementary file8 (PDF 397 KB)

Genes (24): C1R, KSR1, SPTB, TLR5, SLC52A2, ABCC2, INAFM2, SLC6A4, CPOX, ITPR1, MYO1F, BCL11A, RIPOR2, ENOSF1, THRB, FOXP1, FAM219A, MYD88, EFNB2, ISG15, GNE, CYP3A4, GCNT4, MYO15B
Column: 10120_2023_1395_MOESM8_ESM.pdf-51-MIR499B
Caption: Supplementary file8 (PDF 397 KB)

Genes (15): GPR161, NHS, NOXA1, AMZ1, RAPGEF5, SIPA1L2, SLC8B1, SLC7A7, PARP9, RBM41, ZNF37A, MINDY1, ALDH3B2, ADGRL3, PRDM11
Column: 10120_2023_1395_MOESM8_ESM.pdf-53--
Caption: Supplementary file8 (PDF 397 KB)

Genes (10): CCDC57, RGS3, MYH15, BCAS1, NLRP10, PCDH7, TRERF1, SULF2, RASSF8, NLRC5
Column: 10120_2023_1395_MOESM8_ESM.pdf-55--
Caption: Supplementary file8 (PDF 397 KB)

Paper: PMC10361908 (part 3 of 3)
